Paper: PMC4756451
Source: Rummagene, which extracts columns of genes from supplementary tables. Genes are given as human symbols even where the study used another organism, and not in the table's order.

Column: 13072_2016_54_MOESM1_ESM.xlsx-Table_S4-Unnamed_1
Genes (318): ALDH1L2 INS SALL1 VANGL2 SCRIB NUMB GLI3 LPAR1 IFT122 MSGN1 FPGS FKBP1A MAT1A NEUROG2 PCMT1 ITGA3 MARCKSL1 PPM1G HIPK1 CELSR1 SNX2 RNMT FGFR1 GJA1 FZD6 FUZ DNAJB6 WNT5A PFN1 CFL1 TEAD2 AMD1 TCOF1 INKA1 GJA5 ALDH1A2 MTHFD2L SEMA4C EPOR PHACTR4 PATZ1 GART PRMT1 MGMT PITX2 GRHL3 PLXNB2 CA6 HIPK2 MIB2 RERE ALX1 HSPG2 IFT38 KAT2A SNX13 CALR CTNNB1 SCARB1 ZIC5 ITGB1 SPINT2 MTHFD1 NUAK1 LRP6 ENAH MTR RYBP BHMT2 IFT54 GNB1 CAT FABP4 AHCYL2 TRAF6 GADD45A SHROOM3 ABL1 CREBBP PTCH1 SMURF1 PIP5K1C BCL10 SMAD5 TP53 CTH CASP3 ARL13B SMARCC1 BHMT MTHFR SUFU AXIN1 FOLR2 INPP5E CUBN SLC25A19 SOD2 TRPM6 GNAZ APAF1 WNT3A HECTD1 F2R CASP9 TSC1 OVOL2 FJX1 TRDMT1 SPHK1 MAT2A NUP50 NAT2 GTF2IRD1 SMURF2 NOS2 LMNB1 MMUT SFRP2 HDAC4 TCTN2 CA13 NOG NF1 DACT1 MAPK9 ABL2 CDX2 CITED2 FOLR3 TYMS IFT172 ATP2C1 XRCC3 KIF3B PEMT TXN2 TULP3 TTC21B PDGFRA SP8 AHCY EPHA7 FOXB1 RARG DYNC2H1 TWIST1 PRKACB JMJD6 NCAM1 XRCC2 FTCD VCL MTRR SNX1 DLC1 YBX1 CBS C2CD3 COQ3 CA7 IKBKB CSNK2A1 ZIC1 CYP26A1 BMP5 PRKACA CSK TMEM67 GPR161 SALL2 CYP26B1 ALDH1L1 PAX2 LMO4 TRIM71 MDM4 FOLH1 TMEM107 BBS4 ZEB1 NNMT COBL NDST1 VANGL1 TBXT MAP3K4 ICMT DEAF1 APOB ALKBH1 FKBP8 GAMT CA8 DNMT3B ZIC2 BMP2 RAD9B ENPP2 VASP DLG1 BRCA1 IFT140 FAT4 MAPK8 LEPR PTPN11 SKI TRAF4 SPHK2 HK1 ALX3 CHKA FDFT1 FREM2 KDM5B DVL1 MTTP NUAK2 POR CECR2 INSR ZFP36L1 SFRP5 ABI1 SESTD1 MTHFD1L TSC2 GRIP1 SIRT1 ITGA6 GNMT MTHFS CA9 SEC24B GGH LUZP1 RBPJ B9D1 NAT1 SMARCA4 AHCYL1 HK2 HES1 AMT DYNC2LI1 SFRP1 MSX2 AGO2 DLX5 FREM1 RGMA UCP2 F2RL1 DHFR2 KDM2B SHMT1 SARDH LRP2 SS18 SHMT2 LAMA5 CHUK GTF2I RAC1 GRHL2 CA5A CA4 BIRC5 PTK7 MKS1 RPL24 CA2 JARID2 INTU MTHFD2 CTHRC1 DVL2 RARA KLKB1 SDC4 EFNA5 CDX1 EP300 CYCS NOS3 MSX1 SLC40A1 ARNT SALL4 HIC1 CA12 PAX3 TIAM1 MEN1 TFAP2A FZD3 TGIF1 RAB23 PTPN9 XRCC1 ITPK1 MAT2B BMP7 FAT1 AMBRA1 NOS1 CA1 DHFR HIF1A CTNNBIP1 PALLD LEP DNMT3L FOLR1 PRMT2 DVL3 CA3
